Source: Rummagene, which extracts columns of genes from supplementary tables. Genes are given as human symbols even where the study used another organism, and not in the table's order.

Genes (442): EEF1B2 EIF5A NCBP1 SF3B5 AARS2 TFRC CALM2 TUBB4A EIF3L HSP90B1 HCFC1 MSH6 GNL1 SNRPD3 PSMB2 AP1G1 HAX1 ACO1 SLC5A6 PCBP1 MTREX PDIA4 DDX6 CCT5 RPS16 PCBP2 RBBP4 XRN2 H2BC26 HSPA8 HNRNPA2B1 DCTN2 PDIA3 RPS12 HACD3 ACAT1 RUVBL2 NAA15 TMEM33 PHGDH CTTN PSMD2 NUP188 MFAP1 GOT1 STT3A SERBP1 G3BP1 PCNA TMEM165 IMMT TUFM COPB1 LDHA DDX42 HSPA4 TUBB H2AC18 RPN2 SPTAN1 PLIN3 PSMD3 CCT6A EPRS1 P3H1 TMPO LDHB GEMIN5 SLC1A5 RAB7A H2AC6 VPS4A ATP5PF RFC5 DSC1 GANAB ZNF428 NUP155 SNRPC LRRC47 EEF1D DDX3X HTT GAPDH RPLP1 STAT5B PPIA NAP1L1 PCMT1 DUT MCCC2 PRKAR2A CDSN ACTC1 EIF4B NDUFB4 CCT4 NDUFS2 DHX9 MT-CO2 ANKRD26 CPSF3 ITPA NACA VCP PSMD1 SF3B3 CLTA SLC25A13 HSP90AA1 BAG4 ARPC3 SNRPD1 NPM1 UQCRC2 MMS19 HNRNPK DYNLRB1 RPN1 GLUD1 GRN HNRNPU MTCH2 HSPBP1 ACTB P4HA1 SLC25A3 RNPEP RRM2 AFDN TUBA4A C1QBP PDCD2L CCT3 CPSF1 TPT1 TCEA1 SLC25A5 CAD CYP51A1 RPL29 TIMM23 STAT1 HSPA1B PSMC4 ACBD3 DYNC1LI1 SUB1 RO60 ACTA1 DDX17 TRIM28 RPLP0 ABCE1 MTHFD1 UNC45A PTBP1 TK1 PFKM TCP1 CCT2 PRPF8 PDIA6 TPI1 RACK1 ATP5F1A BTF3 ANKFY1 DLAT RPS15 KPRP CD2BP2 NNT GSR EIF4A3 UBAP2L DSP SPTBN1 HUWE1 VPS35 NSF HNRNPF SDHB TARS1 VARS1 SMU1 SLC25A6 EEF1G TUBA8 RPS18 SEC13 RPS28 SEC23B HDAC1 H2BC18 CUL4B PDHA1 PHB1 CSE1L AIFM1 POLD2 TKT EIF3D KHSRP RAN ZNF503 ACLY LBR GTF2I ARF1 EEF2 CPSF7 ATAD3A CRKL HACL2 HSPH1 CDKAL1 TXN PFKL PRDX1 KPNA2 ELOB XPO5 PRRC2C GIGYF2 PSMC1 PRPF4 RCN2 HDHD5 CAND1 ERLIN2 GPX1 EIF3B ATP1A1 NAP1L4 SEC16A AP2M1 SEC23A ECI1 PGAM1 ZW10 MAVS EIF3CL NELFB EEF1A1 PPIB PGM1 CNOT1 RPS14 MDH2 HDAC2 PDXDC1 ALDH18A1 PHB2 DYNC1I2 RPL23 CLTC HSPA9 DNAJA2 DDX3Y AAAS SLC3A2 UBE2E1 AUP1 RARS1 RBM39 PSMC6 CDC37 AGK SRSF2 HSD17B10 GART HSPA6 XRCC5 CEPT1 H2BC17 CCT7 NIPSNAP2 NCAPD2 SEC24C EIF1AX COPB2 LRPPRC EIF4H NDUFS1 ABCF1 PSMC3 RPS17 ENO1 COPG1 STRAP CPSF6 IPO9 RANGAP1 TOMM22 RNH1 MCM4 RPS27A XRCC6 ACTR1A CCDC47 ALDH1B1 EIF4A1 PKM HSPA4L ELOC TPR PARP1 PRMT1 GRWD1 PGD GCN1 PFN2 PUF60 CCAR2 RUVBL1 PYCR3 GPI SUCLG1 MYH9 STOML2 RPS3 PRKDC RPSA EIF2S3 BTF3L4 NDUFS8 PPP6R1 PYCR2 CNOT3 CKB PSMC2 DHCR7 FASN NPEPPS LRRC59 TUBB6 HDGF RANBP2 DHX38 NUCLEOLIN MCM3 IPO11 HADHB CAPZA1 SEC24B MTAP IRS4 CSNK2B ST13 HMGB1 CAPN1 AMOT ELP1 KIF11 AGAP3 DDX21 ALDH3A2 PTCD3 ARF4 CDK4 TGM3 CLINT1 MIF PSME3 ACACA ACTBL2 POLA1 RCC2 BCKDHA NUP93 RPS2 PARK7 SF3A1 RRM1 MATR3 AAR2 ACO2 IDH3B HSP90AB1 NIPSNAP1 HSPB1 MCM5 NSUN2 XPO1 DSG1 CPSF2 RANBP1 YWHAZ NUP205 TRAP1 TUBA1C PMPCB PDCD6IP CAPN2 ATP5PD RPLP2 HADHA ATP2A2 SLC25A11 RPL22 ATP5F1B MYL6 KRT71 DYNC1H1 TUBA1A PHAX UBXN4 HECW1 H2AC11 HNRNPH1 TTC4 TSR1 COPA PPP2CA LTA4H DNAJA1 DYNLL1 CANX FLNA CDK1 HSPD1 TUBB4B RINT1 EIF3E HNRNPM TUBA1B SPCS2 DNAJC10 CRTAP SNRNP200 ZNF24 NOP56 LARS1 CFL1 ATP5PO COQ8A SSBP1 TFCP2 SF3B1 AP2A2 SKIC3
Column: NIHMS1584956-supplement-4.xlsx-PSM_Halo_control_9-Unnamed_1
Caption: (HDAC1 and SAP130) and may require these proteins for capture by SIN3A (Figure 3C; **Table S3**)

Genes (128): PCNA ATP1A1 EIF3D TRAP1 RBBP4 EIF4B PCBP2 LDHB ACLY HSPA9 TCP1 SPTLC1 TUBB4B CANX ACTA1 HADHA SNRPD1 NACA DYNC1LI1 RPS27A ACTB SSR4 GNL1 PCBP1 PKM CACNA2D1 HNRNPF RPLP1 TPR BAG5 NPM1 HSPA8 TUBB2A ATP5F1C CDK1 FASN CLTA ENO1 RRM1 BTF3 ATP2A2 GAPDH EEF1G EIF3L IMMT NIPSNAP1 ATP5F1A CLTC POLD2 PHB2 CCT7 RPN2 UQCRC2 HSP90AA1 COPA NAP1L1 RPS3 LDHA PHGDH AIFM1 CTTN TUBB SLC25A3 PRDX1 SLC25A5 HNRNPK NDUFA5 KRT6C EIF3E TUFM PRKDC DLAT GLUD1 TMPO PHB1 SERBP1 TUBA1B HSPH1 ACTC1 LBR MCM2 HNRNPU NIPSNAP2 TUBAL3 ATP5F1B SNRNP200 PDIA6 MCM3 ATP5PD TRIM28 HMGB1 ARPC3 TUBB2B C1QBP HDGF KHSRP UNC45A SLC1A5 PUF60 TUBA1C TXN HSPA1B RPLP0 HSP90AB1 VPS4A LGMN MIF CCT3 PSMC3 TUBA1A RBBP7 DNAJA1 GPI EEF1A1 PPIB SNRPD2 TUBA4A EEF2 RTN4 TUBA8 DNAJA2 EIF4A1 HSP90B1 EEF1B2 EIF5A HSPA4 PSMC5 HSPA4L
Column: NIHMS1584956-supplement-4.xlsx-PSM_Halo_control_10-Unnamed_1
Caption: (HDAC1 and SAP130) and may require these proteins for capture by SIN3A (Figure 3C; **Table S3**)

Genes (235): RPL28 ARID4B DYNC1H1 PHGDH TUBA1B RPL8 FOXK1 RUVBL1 GRWD1 HSPA8 SINHCAF RPL13 TCP1 SLC25A5 DHX9 RPL9 RPS9 EIF4A1 EIF4B IK RPL27 MATR3 TNRC18 CDK1 CD2BP2 MXI1 NUCLEOLIN SRRM2 RCN2 DDX41 LIG3 RPS15 HDAC1 LMNB1 P4HB RPS14 FASN DDX17 ATP5F1B P3H1 SIN3A RPS2 AIFM1 RPS13 PRPF8 SMU1 U2AF2 ARID4A GATAD1 ING1 SPTAN1 RPL22 SFPQ PPIA TUBA1A SNRNP200 RPA1 CPSF3 HSPD1 P4HA1 NACA HSPA1B PLS3 RPS12 RPS23 DCTPP1 PABPC4 GSTP1 VCP TUBA4A IGF2BP1 PCNA VIM NUDT21 MTREX PPIB ILF3 RPS7 RPS18 ATP1A1 CAD RPL32 XRCC5 HDAC2 HSPA4 CLTC RPL18 DDB1 YBX1 NONO RUVBL2 RPS3A HNRNPU RPS17 PPP2R1A BAHCC1 HSPA9 PRDX2 TUBA8 NUMA1 RPL27A HMGB1 HSPH1 IRS4 MCM7 TRIM28 RPL10A MFAP1 RPL17 CAPZA1 RPL6 CCDC97 SNRPD1 SAP130 EIF3D CSTB HNRNPF SF3A1 RPS19 CHD4 PCMT1 ZNF644 DHX15 AKAP8L HUWE1 SNRPD2 EIF4A3 TUBB CSNK2A1 BRMS1L RBBP4 RPSA RPA3 SAP30 NAP1L1 HSPA4L H2AC18 BANF1 PCBP1 RCC2 PABPC1 RPL10 HSPB1 DNAJA1 EPRS1 RPS8 SF3B3 PRKDC CTPS1 SSBP1 DNAJB6 RPL7A RPS28 TGIF2 ACTB DDX5 CSNK2B EIF5A BBX PARP1 DYNLL1 HNRNPA2B1 LMNA RPLP0 XRCC6 SAP30L HNRNPH1 TUBA1C HNRNPM RPL14 RPL4 TUBB4B RPL30 ING2 RPL5 TUBB2B BRMS1 ALDH18A1 RPL3 GANAB GAPDH EMD RBBP7 ACTA1 SART1 DDX21 KPNA2 CRTAP PHF23 RPL24 RPS4X PUF60 SF3B2 TRMT112 HSP90AB1 RPLP2 XRCC1 RPL12 YBX3 RPL23A RPL23 SUDS3 RPL7 ATP5F1A RPS3 H4C16 MTHFD2 LRRC59 EEF2 H2BC18 LTV1 EFTUD2 HCFC1 MDH2 HNRNPR ACTC1 MTA2 DDX3X MAX H1-3 NPM1 HSP90AA1 RPS27A PKM PRDX1 TMPO RPL19 EEF1A1 CRKL DNAJA2 FOXK2 RBM39 ENO1 UBR5 TUBB6
Column: NIHMS1584956-supplement-4.xlsx-PSM_Halo_SIN3A_1-Unnamed_1; NIHMS1584956-supplement-4.xlsx-PSM_Halo_SIN3A_2-Unnamed_1; NIHMS1584956-supplement-4.xlsx-PSM_Halo_SIN3A_3-Unnamed_1; NIHMS1584956-supplement-4.xlsx-PSM_Halo_SIN3A_4-Unnamed_1
Caption: (HDAC1 and SAP130) and may require these proteins for capture by SIN3A (Figure 3C; **Table S3**)

Genes (395): SKIC8 EIF3D RECQL4 QRICH1 MCM7 WDR59 EIF4A1 DDA1 RPS27A KPNB1 EPRS1 ARCN1 RPL27 PKP2 H2BC18 RPLP1 IRS4 RPS14 RPL31 CCDC47 TUBB4A MAX SMC3 FAR1 MELK TUBB6 LTV1 TP53 COQ8A TUBB4B SEC61A1 SLC3A2 ING1 RCC2 RPL4 LIG3 ACLY NIPSNAP1 XRCC5 TGIF2 DPM1 COPB1 RBM39 GLUD1 RPN2 PABPC1 MTHFD1 RPL10A RPS3 HIGD1A NAP1L1 KNL1 EEF2 EHMT1 H2AX RPL37A PCMT1 HNRNPF MLF1 GATAD2B PROSER1 P4HA2 SLC25A6 SET PSMD2 HSP90AA1 MSH6 MAP1B H3C14 SUDS3 CCT3 PCID2 SLC25A3 DPY30 PFAS CTPS1 TUBB2A BAHCC1 OGT RUVBL2 HSPA6 PLEC SF3B1 RCN1 HUWE1 NUCLEOLIN SNRNP200 FLNC MNT TXN SAP130 NACA P4HA1 SDHA CPSF3 HNRNPM LDHA EIF4B MSI1 SSRP1 MAGED1 PRPS1 PARP1 DNAJA2 PRPF8 RPL3 ENO1 SUCLG1 CCT5 KDM1A HERC1 U2AF2 ATP5F1A POLDIP3 SNRNP40 VIM HNRNPH1 ZNF219 ARID4B TUBA1A PKM HAX1 EFTUD2 MAZ H2AC21 SSBP1 CDC42EP1 NCAPD3 CRTC2 TNRC18 HSP90AB1 ACTA1 ESS2 PAICS DDB1 TCP1 IQSEC1 CEPT1 ZNF367 HBP1 AMBRA1 TET3 ARID4A DDX21 PHF12 CEP170 SHMT2 RBBP4 TMPO RPL30 CTNND1 BAG2 AIFM1 MRPS35 TRIM28 OAT SAMHD1 H3-3B ING2 EEF1A1 RPL24 AKAP8L MCM6 DNAJA1 TET1 PSMC2 PRPF19 PRDX1 BCCIP FOXC1 TUFM RPL19 DNAJA3 RPL10L RPL13 RPS10 CDC73 WDR77 HSPA8 THRAP3 RUVBL1 RRP1B PLS3 RPL17 BRMS1 RPS4X EMD C1QBP SNRPD1 P4HB RPLP0 SF1 FBL ECD MTHFD2 CLN6 RPL6 MATR3 RPS16 ALDOA INTS12 ZNF512B MYH14 SMTN IPO4 SLC25A22 H2AZ1 DYNC1H1 NONO ABCE1 PGAM1 WDR36 PHF23 P3H1 SERPINH1 SF3B3 RPS23 HLTF TUBA1C SLC25A5 HNRNPK TECR GLA RICTOR MYBBP1A RPS17 RPL10 PABPC4 DDX24 GNL1 IPO7 ERH MCM3AP RPS24 MXI1 TUBB2B PNPLA6 CDK5RAP1 SLC25A11 RPS2 PSIP1 FOXK2 PRKDC EIF5A H2AC18 NOL9 HDAC2 RPS5 SUN2 RPS8 XRCC1 RPL38 RPL8 ATP5F1B DCTPP1 SINHCAF NCAPG2 FOXK1 HSPA1B SUPT16H PCBP2 RBM14 BANF1 ARL1 TASOR2 BRMS1L HMGB1 TUBG1 INTS1 CUX1 NCOR1 FASN PGRMC1 RPL27A RPL7A SIN3B CSNK2B PABPC3 TPP1 SAP30 PCNA CDK1 PPIB HACD3 YWHAZ RPL18 DNAJB6 TMEM11 CLTC RBBP7 RPL32 HCFC1 GPRASP2 HDAC1 H2BC26 CPSF6 YBX1 EIF3I MIF PPP6R3 GANAB GATAD1 RPL23 PHGDH HSPD1 NPM1 XRCC6 LMNA IMPDH2 IARS1 HSPA9 NUP214 SEC13 GTF2H2C CPSF2 LMNB1 MMS19 VCP TRIP13 H1-10 NDUFS1 CKB TRIM37 MYL6 XRN2 AFG2B POLR2B PHF8 PPP2R1A RPL9 NTPCR CDKN2A DLD LUC7L2 DHX15 WIZ ATP5IF1 UBR5 ACTB RPL5 KDM3B ZKSCAN1 NAMPT PUF60 BBX CPVL HSPB1 WDR6 CDIPT RPS13 RPS12 TUBA4A RPLP2 TUBB ZNF655 PCBP1 CHD4 SPTLC1 SIN3A DDX41 ACOT9 ELOB MTR ECT2 DDX3X DSP UBN2 SEC16A H1-3 YWHAQ CAD STIP1 DARS1 CCAR2 RPL15 H2BC17 ZNF281 HSPA4 RPL18A RPS27 H2AC11 EIF5B YARS1 RPL21 RCN2 ALDH1B1 HADHA RPS15 ALDH18A1 MYO9B PPIA H2AC6 CRKL GTF3C5 GART
Column: NIHMS1584956-supplement-4.xlsx-PSM_Halo_SIN3A_PAH3_1-Unnamed_1
Caption: (HDAC1 and SAP130) and may require these proteins for capture by SIN3A (Figure 3C; **Table S3**)

Genes (377): SEC13 RPS14 PGAM1 SAMHD1 MATR3 DCTPP1 HDGF ZNF281 STIP1 RPS27A RPS15 NACA DNAJA3 PSMD2 CDK5RAP1 CLN6 PCBP1 DDA1 BRMS1 PUF60 PAICS TUBB2A AMBRA1 HNRNPD NOLC1 P4HB SF1 DPY30 SUCLG1 EEF1G RPS24 RPS13 ACAT1 PABPC4 HSP90AA1 QRICH1 TUBA1C UQCRC2 TUBB ALDH1B1 ELOB RRP1B HSPD1 GTF2H2C RPL37A HCFC1 EIF2S1 BRMS1L CCAR2 DLD SSRP1 ING2 RPL3 SET CEPT1 RPS8 PPP2R1A PABPC1 DSP SIN3A PARP1 RPL7A RBM39 RPS17 FBL AKAP8L HSPA1B PTBP1 NCAPD3 ATP5IF1 SMTN SHMT2 H2AC6 LTV1 MAP1B U2AF2 GLA TUBA4A NPM1 VCP MYO9B CAD NOL9 CLTC PCBP2 ATP5F1A HMGB1 POLR2B RECQL4 HNRNPF SDHA MCM6 NUCLEOLIN CKB PPIA FOXC1 WDR6 RUVBL1 PRDX1 TP53 TGIF2 MMS19 SEC61A1 TPP1 YWHAQ PHF23 UBR5 SF3B3 MTHFD2 FOXK2 SNRNP200 HBP1 BCCIP LUC7L2 PPP6R3 GANAB RPL24 RPN1 GART RBBP7 SIN3B NAP1L1 ZNF512B EIF4A1 DDB1 GAPDH TUBB4A RPLP2 MAX SAP30 RPL30 CSNK2B RCN2 EIF4B TNRC18 CDC73 HIGD1A PFAS RPL10A DNAJA2 DYNC1H1 RPS4X RBBP4 H2AZ1 NDUFS1 AIFM1 PGRMC1 TRIP13 EMD SINHCAF H2BC18 RPS3 ZWINT ERH HNRNPU DNAJB6 HADHA DDX24 EIF5B NONO XRCC5 NCOR1 ACLY HNRNPM LDHB MNT YARS1 RCC2 SACK1H RPLP1 PSMC2 RPL19 PNPLA6 TASOR2 DARS1 ALDH18A1 SUDS3 PCMT1 MIF PSIP1 PHF8 HACD3 YBX1 RPL9 NIPSNAP1 OBI1 EIF1AX MLF1 GATAD1 BBX EIF3I IPO4 DDX3X RPL10 EIF3D TUBG1 INTS12 VIM HUWE1 XRN2 PRKDC TMPO ALDOA DHX9 XRCC6 TUBB2B LMNB1 NCAPG2 HSPB1 MTR COPB1 HDAC2 H2AC11 TMEM11 MYBBP1A P4HA2 PLS3 FOXK1 EEF1A1 MCM7 CDIPT PRPF8 SLC3A2 EFTUD2 AFG2B PRPF19 SMARCC1 MSI1 ARID4A ARID4B USP9X SLC25A10 PCNA HAX1 SERPINH1 RPS16 RPL27 ATP5F1B HSPA6 HLTF PKP2 P4HA1 TUBA1A RPS12 MRPS35 BUB3 TCP1 MCM3AP BAHCC1 MSH6 ZKSCAN1 SKIC8 PHGDH RPL15 NTPCR SLC25A22 IQSEC1 SEC16A PCID2 ABCE1 PLEC WDR36 HNRNPA1 KDM3B TXN MYH14 KNL1 GNL1 SUN2 KPNB1 PHB1 TCERG1 NUMA1 PABPC3 EHMT1 IPO7 HNRNPK C1QBP HSP90AB1 GATAD2B CDK1 CTPS1 RPL6 CPSF2 BTF3 MAGED1 ARL1 FAR1 PPIB ACTA1 DPM1 SERBP1 CTNND1 RPL10L COQ8A PHF6 GLUD1 RUVBL2 EEF2 RPL23 TRIM28 STRAP RPL38 RPS5 TRIM37 ZNF219 SAP130 KDM1A TET1 SNRPD1 GPRASP2 RPL18 TECR KLF16 CDKN2A EIF5A NAMPT P3H1 SPTLC1 ING1 MYL6 CPSF3 H1-10 OGT H1-3 RANBP2 ZNF367 ESS2 RPS27 H2BC17 DNAJA1 HNRNPL TUBB4B IMPDH2 RPS10 NUDT21 HSPA4 H2BC26 HSPA8 RPN2 IRS4 ACTB BAG2 NUP214 SLC25A3 SLC25A6 FASN FLNC CPSF6 H2AC18 ECD MYO1C CCT5 CCT3 LSG1 TUBB6 RPLP0 ATP5F1C HDAC1 RPL8 HSPA9 SUPT16H LMNA RCN1 WDR77 RPL4 CRKL IARS1 CEP170 EPRS1 ARCN1 ENO1 ECT2 CRTC2 SLC25A5 CDC42EP1 HNRNPH1
Column: NIHMS1584956-supplement-4.xlsx-PSM_Halo_SIN3A_PAH3_2-Unnamed_1
Caption: (HDAC1 and SAP130) and may require these proteins for capture by SIN3A (Figure 3C; **Table S3**)

Genes (260): RPL9 PCBP1 SIN3A POLDIP3 INTS12 MCM7 RPS4X MRPS35 RPL23 P4HB DDX3X RPL31 RPL3 TET1 HNRNPD DHX9 UBR5 SSRP1 HMGB1 RPL27A IPO4 RPL37A P4HA1 RANBP2 CDC73 WDR59 RPS12 MXI1 TUFM RPL32 HUWE1 HNRNPM LDHA IRS4 SSBP1 BAG2 RCC2 CPSF3 RPL8 ARID4B BAHCC1 ATP5F1B CAD HERC1 FOXK1 EIF5A RBBP7 CRKL GTF3C5 CPVL RPL17 GANAB C1QBP HNRNPA1 IPO7 RBM14 CTPS1 ACOT9 TUBA1C GAPDH HSP90AB1 OAT ENO1 EEF1G DCTPP1 EMD RPS23 PKM ATP5F1A GATAD1 WIZ TASOR2 MYBBP1A USP9X ZNF367 INTS1 DDX24 STRAP PCBP2 RPS2 ZWINT PHF12 DPY30 DNAJA3 SLC25A11 H2AC6 XRCC1 MLF1 NOLC1 RPS27A SKIC8 PLEC H2AZ1 TCERG1 HNRNPU NPM1 PRPF8 DNAJB6 RICTOR MAGED1 SNRNP200 TET3 SERBP1 RPL38 AIFM1 BRMS1L RPL18A ACTB PHF23 MAP1B YWHAZ RBBP4 SAMHD1 DDX41 HACD3 MTHFD2 LIG3 SEC16A RPL13 H2AC18 BUB3 UBN2 OBI1 PRPS1 ZNF655 XRCC5 SMARCC1 VIM PCNA LDHB RPS24 SUDS3 DYNC1H1 SUCLG1 RPN1 CUX1 CPSF2 HSPA1B LSG1 ATP5F1C RPL10A NAP1L1 MATR3 GLUD1 HDAC1 PROSER1 DNAJA2 CCDC47 EEF2 P4HA2 DPM1 HSPD1 MTHFD1 ACAT1 HNRNPL HIGD1A THRAP3 PKP2 TUBB4B PTBP1 HSP90AA1 RPS10 P3H1 HAX1 H2AX RPL4 LMNA EIF1AX HLTF SNRNP40 PARP1 NUMA1 ARID4A RPL18 SAP130 NCOR1 BBX H3-3B XRN2 SACK1H TUBB RPL5 TCP1 TMPO NIPSNAP1 CHD4 MSH6 FLNC HDAC2 DDB1 PHF6 DLD AMBRA1 RPLP2 ING2 PHGDH EEF1A1 PHB1 H3C14 DHX15 FASN SF3B3 MYO1C PRKDC H2AC11 ATP5IF1 SMC3 ALDH18A1 EIF2S1 EIF5B RPL19 WDR6 RPL6 BTF3 RPS15 NUCLEOLIN FBL HDGF VCP MCM3AP MAZ ZNF219 RPL15 RPLP0 CDK1 SIN3B COQ8A TUBA1A RCN2 H2AC21 HSPA6 MELK DNAJA1 BRMS1 HNRNPH1 SF3B1 NUDT21 HNRNPK TNRC18 KLF16 RPS3 BCCIP TP53 LTV1 HSPA9 SINHCAF RUVBL2 UQCRC2 PFAS OGT HSPA8 RPL21 TUBG1 SLC25A5 SLC25A10 ING1 BANF1 HNRNPF CLTC DDX21
Column: NIHMS1584956-supplement-4.xlsx-PSM_Halo_SIN3A_PAH3_3-Unnamed_1
Caption: (HDAC1 and SAP130) and may require these proteins for capture by SIN3A (Figure 3C; **Table S3**)

Genes (668): MIF HDAC2 TMEM165 RAD50 MCM4 MNT MDN1 LONP1 HCFC1 ZNF395 GANAB SLC25A11 TXN GCAT ETFA RPL13 GLT8D1 HLTF SHPRH GATAD2B SIN3B DNAJB12 UPF1 PABPC3 FARSA RPS18 LDB1 U2AF1 PSMD1 HSPA1B POLD3 TMED10 CDK5RAP1 TUBB2A GIGYF2 ACAT1 HSPA9 ATP5F1A HSPA4 HNRNPU QPCTL CNIH4 ATAD3B PPIB RTKN VDAC3 NUP133 POM121C TNRC18 ALDH1B1 RPN1 H2BC17 DDX41 GNL3L STUB1 LGMN RPL10 SLC25A1 POLD1 RPL7A TPP1 H3C7 BRMS1L POLR2B ATAD3A RUVBL1 XRCC5 PFKP EIF4A3 TMPO CEP170 RCC2 SMARCC1 ACTBL2 RPS19 FBXO7 CCDC8 MCM10 PCBP2 DNAJA2 RPA3 ACTA1 ATAD3C GTF3C4 ESYT2 VCP MAX NME1-NME2 NKAP DNAJB6 TSEN34 ACTR2 HSD17B12 AKAP8 NIPSNAP1 MSH2 GTF2I HDHD5 RPS3 GNL1 HSPH1 SEC61A1 TRIM37 RPL5 IARS1 RPS20 PGRMC1 EIF5A NTPCR TRIP13 AMBRA1 ALDH18A1 GTF3C1 CUX1 KDM1A FANCI SIPA1L2 CTPS1 OSBPL8 ABCD3 XRCC6 TSPYL1 RNF40 MYL6 METTL13 HSPD1 RPLP0 HNRNPUL1 SSRP1 MCM3 PSMC2 RAF1 HLA-A ZWINT FLNA RPL8 QTRT2 MCCC2 SNRPD1 HERC2 AHSA1 PSMC3 EEF1A1 CTBP1 CRKL MYCBP2 SIN3A SMC1A EEF2 YWHAE PHGDH SAP130 SMARCA5 UTP14A RPL21 SRRM2 CDKN2A NDUFS1 PDCD2 HERC1 GART SLX9 DDX20 ATP5PO ALDH3A2 CHEK1 VDAC2 MLLT11 USP7 GLUD1 LMNA COPE RUVBL2 PHF23 MRPL37 TRMT2A CRTC2 SUCLA2 TARDBP CCT5 APBB1 SENP3 SNRNP200 BCKDHB HNRNPM BBX PTBP1 PTGES3 CPSF2 RPS27 HSPA8 IPO4 C1QBP GMPPA SF3B2 NSF CCDC47 ALDH2 CDC42EP1 LIN9 EMD PELP1 TRIM32 AFG2B CLPB NUP188 ARF4 TRIM28 CKB CPSF3 ACLY TUBB2B RICTOR YWHAQ PIH1D1 ABCF2 MCM7 RCN2 MXD4 EIF4A1 DNAJA3 RPAP1 CCAR2 TUBB MAGED2 SET RPL30 HBP1 GMDS FIP1L1 DDX21 GLO1 TUBB3 MMS19 PRDX1 RPS4X AKAP8L ALDH1L2 PQBP1 NCOR1 NIPSNAP2 RBBP7 CDK1 FASN RPL7 PABPC1 KPNA2 U2AF2 PSMD3 H2AC6 CETN2 TIMM23 NUP210 HSD17B10 RPL17 LTV1 WDR77 MYO9B H2AC18 IQGAP3 DNAJC16 PIK3R2 ASNS TET3 LRPPRC TCP1 DDOST PHB2 MTR CCT7 IGF2R IGF2BP1 RPL12 IARS2 NUMA1 OBI1 EIF4B LSG1 BRAT1 AGK SLC25A3 RTCB TTC27 OAT FHL2 TET1 MRPL14 TUBB4B TGIF2 RBM39 SF3B3 P4HA1 NUP88 CHP1 H2BC26 DCAF8 MRPL4 ZNG1A WDR6 SUCLG1 SUN2 H2AC11 SLC25A10 WRNIP1 RPS3A NXF1 DDX17 L2HGDH DYNLL1 RAN SLC25A5 LRRC59 SINHCAF P4HA2 PSMC1 RPS12 PUF60 CHTF18 RPS10 XPO5 MYO1B HIRA PRPF19 TCERG1 DDX3X RSAD1 GATAD1 RPL26 CHD8 SUGP2 FANCD2 EARS2 CSNK2A1 PRDX3 EEF1G TUFM RHOA GTF3C5 RPL9 NUP214 XPOT NT5DC2 SLC25A22 PYCR3 ZBTB10 RPS27L ACTB MLF2 MTHFD2 NPM1 SLC3A2 RBFOX2 RACK1 CDC45 PCBP1 H3-3B RPL37A RFC4 PGK1 CPSF6 KPNA4 PNPLA6 LAGE3 RPS23 DNAJB2 DLX2 SF3B1 ESS2 H1-10 RAE1 AIFM1 NAP1L4 TUBA1C RPA2 MYBBP1A SRSF5 EPRS1 PHF8 FLNC CYCS PELO RPL27 IQSEC1 B4GAT1 DDB1 PLOD1 SALL1 RPS17 PSMC5 CCT6A CDC73 PSMD2 SNRPB CUL7 SF3A1 DPM1 RPL32 RPA1 TCP11L1 MCMBP MARCKS PCNA RHOT2 NONO SLC25A6 SMARCA1 GALK1 PRKDC ALYREF UQCRC2 RRBP1 PFAS SRPRB TUBB4A NOC3L P4HB RO60 ILF2 ABHD14B SERPINH1 GSTP1 YTHDF2 ELAC2 HOXA10 XRN2 VPS4A DNAJB11 ATP5F1C RPS16 ACADSB RPL15 PRPF8 CCT3 ARL1 MRPS27 SON MAGED1 CLPX RPL23 PANK4 BAG5 YWHAZ PRPF4 UBR5 DDX5 GPN1 PML PPM1G GNB1 DDX39A H2AZ1 ALDOA APRT OBSL1 CCDC97 PPP6C HSDL2 GAPDH ACOT8 YME1L1 LTN1 FAR1 PGAM5 ANKRD28 CABIN1 NDUFS2 HACL2 RPS15 SAP30 CAD EIF3E SHMT2 HLA-B RPL3 SMU1 BCCIP HNRNPF NACA ZNF704 BANF1 PKN2 P3H1 RPL19 KIRREL1 SEC16A TUBG1 FOXK2 SKIC8 DNAJB1 ACTL6A SSR4 FAF2 RPL18A TSHZ3 SAMHD1 TP53 ATP6V1H RPL18 RPS14 TMEM33 LDHA PHB1 MFAP1 MTA2 RPL6 GFPT1 TASOR2 PYCR1 RPL10A H1-3 DHX15 TUBA4A XRCC1 ACTC1 NUP205 ATP5F1B SF1 TUBB6 CCDC88A IMPDH2 SSBP1 RPL38 ATP1A1 ATP5PD RFC5 FBL CALM2 MAGED4 IRAK1 DYNC1H1 HSPB1 AAMP PCMT1 HMGB1 PYCR2 NUBPL RPL11 H2BC18 SHC1 LMNB1 CCT4 NUCLEOLIN CEPT1 POLR2C ZNF507 RPS11 COPA HSPA6 RANBP1 YBX3 RPN2 RPL4 PGAM1 EIF3I SEC13 LLGL1 UBN2 GCDH GCN1 MSI1 FOXK1 BAG2 H3C14 BTF3 RBBP4 DHX9 LDHB RPL22L1 DSP PTCD3 VWA8 BAG6 NOP58 IRS4 HAT1 SPTLC1 VIM RPL22 NUP93 ILF3 EIF3D PPP6R3 COPB1 CHD4 AUP1 RPS8 LIG3 HDAC1 NOL9 ARAF PKM ATP2A2 RPS7 TARS2 PDHB COQ8A PPIL4 HADHA PAXBP1 RPLP2 NOP56 SSB KDM3B CERS2 HNRNPH1 RPS24 HSP90AB1 USP9X SMC3 PPP2R1A DCTPP1 CSNK2B STRAP INTS1 ASPM RPL29 MSH6 MATR3 MTHFD1 IPO7 YWHAG PARP1 SPTLC2 DHX30 EFTUD2 AATF YBX1 NAMPT DLD RPS27A HSPA4L HSP90AA1 SSR1 POLR1C HNRNPC ATP6V1A CTNNA1 TUBA1A UBE3C TECR RPS2 CLTC GRWD1 AMOT MRPS35 SDHA ATP5IF1 LUC7L2 PPIA SF3B4 ERH OGT COX5A SDF4 HUWE1 SLC25A13 CRTAP NAP1L1 RPLP1 DNAJA1 GTF3C3 EIF3F ENO1 HACD3 HAX1 PSMC4 MRPS34 IK
Column: NIHMS1584956-supplement-4.xlsx-PSM_Halo_SIN3A_HDAC_1-Unnamed_1
Caption: (HDAC1 and SAP130) and may require these proteins for capture by SIN3A (Figure 3C; **Table S3**)

Genes (551): RRP1B OBI1 RPL37A P4HA1 PSMA2 AIP ACTC1 ELAC2 HPRT1 H1-10 RPL38 RPS17 PRKDC P4HA2 CCT8 PES1 SERPINH1 RANBP1 DYNLL1 HSPA8 WDR48 ELOC PSME3 H2BC18 ZWINT SNRPB2 HUWE1 PQBP1 RPS3 HSPB1 ANP32A LRPPRC SF3B1 BCLAF1 SMARCC1 TUBB BRMS1L HADHA ATAD3B NELFA CHP1 HIRA MSH2 HNRNPC LARS1 MLLT11 DDX5 RPL29 PAF1 PARP1 BUB3 TUBB4B NUCLEOLIN ILF2 SLC25A6 RPS19 PSMD3 RPL12 BCCIP NMT1 IQGAP2 RUVBL1 LRRC59 MDH2 CALM2 CLTC EIF3D PCNA EFTUD2 TUBA4A DPF2 HNRNPK SERBP1 CANX SPC24 SRSF11 PNPLA6 FHL2 COPA H2BC17 HNRNPF EEF1B2 RPS2 C11orf58 UTP14A ACTR2 PPP2CA UBAP2L PFDN2 POLD1 SKP1 CRKL CNIH4 KPNB1 EDC3 HBP1 AUP1 RPS27A MXD4 HLA-B FOXK1 IK PGK1 MCM5 SUB1 RPL4 MCM4 RPL15 RPA3 DHFR SSR4 CPSF6 HMGB1 RPL10 SLC25A22 PPM1G RPL21 CFL1 OGT RPL18 AAR2 FANCD2 FBXO22 RPL9 HSPA4 SAMHD1 ADD1 YME1L1 BAG2 RPL24 RPN2 HSPA1B RPS25 RPL6 TRAP1 CRTC2 SDF4 TNRC18 XPO5 CETN2 TSR1 TUBA1A DHX15 CPSF3 GART AAMP PCMT1 HACL2 GTF3C1 HOOK1 CERS2 ESS2 GNL1 POLD2 RPS10 RACK1 KLF16 RPL10A PPP6C CDK1 TRIP13 RPLP1 EIF4A1 HNRNPA0 MSI1 PSMC2 STUB1 POLR2E TRIM28 MCMBP DDB1 P4HB RPS11 GNB2 NUP188 UBR5 CSTB NUMA1 EIF5 PYCR1 ATP5IF1 ATP5PD DYNC1H1 YBX3 ABCF1 MCM3 AATF CSNK2A1 ATAD3C LAGE3 TECR U2AF2 SRP68 PCBP1 PHB1 DDX3X YWHAG GPN1 IGF2BP1 HACD3 NUP93 HNRNPH1 PDIA3 MBD3 PKM CDC42EP1 SET CHD4 STRAP HSPD1 PRMT1 STOML2 ACAT1 EIF1 RICTOR EIF3E HSPA6 DNAJB1 RPL7 LTV1 ATAD3A TRMT112 PPIA PSMC1 WAPL ABHD14B ERH RAN DHX36 PCBP2 HMGB2 HSP90AB1 SPTLC1 HSP90B1 PRDX1 SF3B6 PLS3 LGMN MCM7 PSMB2 HCFC1 ACTB DIS3 VCP TSHZ3 DDOST EIF3B PHF23 PRPF8 DSP ACLY MFAP1 FLNC ZNF281 P3H1 MCM2 COPB2 SLC3A2 HNRNPL PPIB HNRNPA2B1 PDIA4 SLC25A10 TSPYL1 RPL27 PRDX2 PPIL4 NCOR1 CCT6A HSPA9 CDK2 SNRNP200 CDC45 EEF1G THOC3 NAP1L4 SBDS SLC25A3 MYL12A RBBP4 GANAB PAXBP1 MIF HSP90AA1 RCN2 HAX1 C1QBP CAPZA1 PFN2 H2BC26 SF3B3 SLC25A11 FAF2 NKAP RNF40 LAS1L PSMC3 EPRS1 PHGDH MAGED4 PGAM1 ACSL3 CCT5 CDC5L PTGES3 ACOT8 SF3B5 ATP5F1C DNAJA2 RPS21 GTF3C6 TUBB2A DLST ALDH3A2 ATP6V1A RCC2 RPS27 LMNA CYCS POLR2B FAR1 ATP2A2 FLNA RPS24 NASP CDKN2A BAG5 ZNF507 RPS6 PGRMC2 IRS4 NAMPT RPS15 XPO1 PGRMC1 SSBP1 BTF3 RPL19 RPL8 MATR3 RPS8 ICMT RPA1 CCDC8 RPS14 SCAF4 RPS12 PSMA4 HNRNPR MMS19 ESYT2 BBX RPL23 SON AKAP8L PYCR2 SDF2L1 PARK7 TERF2IP DHX16 SAP30BP GPKOW RPS4X GCAT PPP1CB GLUD1 GTF3C4 SNRPD1 EIF2S1 HDAC1 HNRNPM YWHAZ PELO PSMD1 LUC7L2 FBXO7 RPL18A YWHAE PHF8 FBL CPSF2 NOSIP TPX2 H2AC18 STIP1 CLPB H2AC11 EEF1A1 ENO1 SF3B2 UQCRC2 TUBG1 SAP130 AGK MYL6 RBM39 BANF1 HNRNPU DDX6 CBX3 SINHCAF PRPF4 CHD8 TMEM33 DNAJA3 RPS23 NPM1 PSMD11 DUT SIN3B TKT RPL5 TCP1 DARS1 SORT1 CAD SNRPA1 TUBA1C SAP30 SLC25A5 PSMD12 STAT3 COPB1 PSMD2 EIF4B FAM50A KIRREL1 DNAJA1 TARDBP NSUN2 SIN3A VIM CRTAP ACTL6A YBX1 PDHB KPNA4 TUFM FANCI EMD VPS4A FASN PUF60 MYO1C DDX21 HNRNPH2 RPS3A RBBP7 TUBB4A EEF2 EIF5A CCT7 SRRT YARS1 KPNA2 AMBRA1 ACTA1 SART1 GNB1 MAGED1 ATP5F1B TUBB6 USP9X UBE3C MLF2 SSB KDM3B TUBB2B AIFM1 NACA WDR77 PFN1 MTPN RPS7 RPL27A GTF3C5 PPP2R1A NIPSNAP1 HSPA4L CDC73 SSRP1 RPLP0 LDHA XRCC6 CSE1L CCT2 NME1-NME2 ATP5F1A RUVBL2 RPS16 RPN1 EIF5B CKB H2AZ1 CCAR2 PPP1CA PSMB1 CCT3 GRWD1 TPI1 PAICS DNAJB11 NOP14 IPO5 MTA2 PSMC4 MAP1B MAGED2 PRDX6 PABPC3 CTTN NONO RPL14 ARL1 RPSA HSD17B12 RPL3 TMPO CEP170 HNRNPA1 RPS27L UNC45A POLR1C TXN ALDH1B1 DDX46 XRCC5 DNAJB6 RPLP2 BRAT1 IPO4 HDAC2 H2AC6 CDC37 SMC1A RPL30 NAP1L1 TACO1 SUCLG1 HSPH1 EIF3I CTPS1 GAPDH PSMA5 PABPC1 LDHB TARS2 RPS5 NOM1 NDUFS3 SOD1
Column: NIHMS1584956-supplement-4.xlsx-PSM_Halo_SIN3A_HDAC_2-Unnamed_1
Caption: (HDAC1 and SAP130) and may require these proteins for capture by SIN3A (Figure 3C; **Table S3**)

Paper: PMC7217224 (part 2 of 3)
